Paper: PMC7164432
Gene lists read by software from the paper's tables and supplementary files (Rummagene). Names were converted to human gene symbols, whatever the organism studied; row order is not kept.

Column: peerj-08-8943-s003.xlsx-Sheet1-Unnamed_3; peerj-08-8943-s001.docx-0-The_common_target_genes_among_four_different_databases_of_the_7_miRNAs_shown_in_Figure_3
Caption: The common target genes among four different databases of the 7 miRNAs shown in Fig. 3  Click here for additional data file
Genes (24): ACTBL2, B4GALT6, CAPZA1, CREBRF, CRK, ELOVL5, FBXO28, GPR180, GXYLT1, IGF2, ITGB1, ITPRIPL2, KIAA0408, KLHL15, NHS, PCMTD1, PKD2L2, RCOR1, REST, SEC24A, SLC38A2, TPD52, YOD1, ZNF148

Column: peerj-08-8943-s003.xlsx-Sheet1-Unnamed_4; peerj-08-8943-s001.docx-0-The_common_target_genes_among_four_different_databases_of_the_7_miRNAs_shown_in_Figure_3_1
Caption: The common target genes among four different databases of the 7 miRNAs shown in Fig. 3  Click here for additional data file
Genes (26): ATP7A, AUH, BCL6, CCNDBP1, CHMP2B, COL12A1, COLEC12, EN2, EOGT, ESR1, ETS1, FOXO1, GPBP1L1, KLF5, LDLRAP1, LHFPL2, NFATC3, PPARA, RAB34, RYBP, SDC1, SLC35B3, SNX7, TGFBI, TRPM7, ZNF557

Column: peerj-08-8943-s003.xlsx-Sheet1-Unnamed_5; peerj-08-8943-s001.docx-0-The_common_target_genes_among_four_different_databases_of_the_7_miRNAs_shown_in_Figure_3_2
Caption: The common target genes among four different databases of the 7 miRNAs shown in Fig. 3  Click here for additional data file
Genes (26): AMOTL1, ANP32B, AP3B1, BACE1, CAPZA1, CCNG1, EFNA1, FBN2, ID4, IGF2R, KCNJ2, LMNA, MAP3K3, MTHFD2, P4HA2, PI4K2A, PIGM, PNRC2, POU2F1, PPP4R2, PRDM1, SEC23IP, SOCS5, SRF, SYNGR2, TBPL1

Column: peerj-08-8943-s003.xlsx-Sheet1-Unnamed_6; peerj-08-8943-s001.docx-0-The_common_target_genes_among_four_different_databases_of_the_7_miRNAs_shown_in_Figure_3_3
Caption: The common target genes among four different databases of the 7 miRNAs shown in Fig. 3  Click here for additional data file
Genes (26): ATP11C, BCL2L11, CXCR4, DRD2, FERMT1, FLNB, FNBP1, MAP1B, MYH9, NR2E1, ONECUT2, OPTN, POU2F2, PXDN, REST, SERINC5, SIRT1, SLC39A14, STK3, SYAP1, TESK2, TGFBR2, UBE4B, UHMK1, ZFAND1, ZNF407

Column: peerj-08-8943-s003.xlsx-Sheet1-Unnamed_7; peerj-08-8943-s001.docx-0-The_common_target_genes_among_four_different_databases_of_the_7_miRNAs_shown_in_Figure_3_4
Caption: The common target genes among four different databases of the 7 miRNAs shown in Fig. 3  Click here for additional data file
Genes (26): ATXN7, CD34, CHSY1, CPA4, CPEB4, DICER1, EDEM3, ELAVL1, FOXO3, FOXP1, H2AC8, KIF1C, MDM4, MYLK, NCOR2, PCMTD2, PRKD3, PRRX1, PRTG, PTPRK, SLC19A3, SPAG9, STMN1, TC2N, TRIM14, ZBED3

Column: peerj-08-8943-s003.xlsx-Sheet1-Unnamed_8; peerj-08-8943-s001.docx-0-The_common_target_genes_among_four_different_databases_of_the_7_miRNAs_shown_in_Figure_3_5
Caption: The common target genes among four different databases of the 7 miRNAs shown in Fig. 3  Click here for additional data file
Genes (26): ARL8A, AVL9, CARD10, CCDC6, CCL5, CCR9, CFH, COPS8, ELAVL1, ERBB4, GPM6B, IFIT3, IRAK1, NUMB, PMAIP1, PPP1R11, PRKCE, PTGS2, RAC1, RHOBTB3, ROBO1, SHCBP1, TMT1A, TRAF6, UMPS, ZNF117

Column: peerj-08-8943-s003.xlsx-Sheet1-Unnamed_9; peerj-08-8943-s001.docx-0-The_common_target_genes_among_four_different_databases_of_the_7_miRNAs_shown_in_Figure_3_6
Caption: The common target genes among four different databases of the 7 miRNAs shown in Fig. 3  Click here for additional data file
Genes (22): ARID3B, BAG4, CANX, CYB561D1, DCK, DHX33, FOXO1, GARRE1, HMGA2, HSP90AB1, KCTD15, LIN28A, MGMT, NF1, NFASC, PARVB, PRPF38A, RAB7A, RAD54L2, RETSAT, TGFBR2, TNRC6B

Column: peerj-08-8943-s003.xlsx-Sheet1-Unnamed_10; peerj-08-8943-s001.docx-0-The_common_target_genes_among_four_different_databases_of_the_7_miRNAs_shown_in_Figure_3_7
Caption: The common target genes among four different databases of the 7 miRNAs shown in Fig. 3  Click here for additional data file
Genes (15): AZIN1, BRWD1, CHD9, COX6B1, GRB2, HIVEP1, KRAS, LRIG3, MAFK, MAPK8, MRPS25, NINJ1, STK38, UGT2B4, WDR45B

Column: peerj-08-8943-s003.xlsx-Sheet1-Unnamed_11; peerj-08-8943-s003.xlsx-Sheet1-Unnamed_12; peerj-08-8943-s001.docx-0-The_common_target_genes_among_four_different_databases_of_the_7_miRNAs_shown_in_Figure_3_8; peerj-08-8943-s001.docx-0-The_common_target_genes_among_four_different_databases_of_the_7_miRNAs_shown_in_Figure_3_9
Caption: The common target genes among four different databases of the 7 miRNAs shown in Fig. 3  Click here for additional data file
Genes (7): ATP11A, BEND4, CBX4, CDC5L, SLC31A1, TEF, TJAP1
